Gene lists read by software from the paper's tables and supplementary files (Rummagene). Names were converted to human gene symbols, whatever the organism studied; row order is not kept.

Genes (12): BCL11A, CCNE1, CDCA3, FBXW7, GFRA1, KIF4A, LIF, MTA1, PLK1, SOCS3, SYVN1, USF1
Column: main.nxml--Target_gene
Caption: of circRNAs. Novel aberrant circRNAs have been validated as key molecular regulators in TNBC (**Table 2**)  Main circRNAs associated with TNBCLIFCDCA3HER2-103CCNE1KIF4APLK1Wnt/β-catenin pathway-related genesIGF1/FGF2USF1BCL11AMTA1MMPsGFRA1HRD1ITCH1SOCS3FBXW7

Paper: PMC8411013
